Paper: PMC3831757 (part 1 of 2)
Source: Rummagene, which extracts columns of genes from supplementary tables. Genes are given as human symbols even where the study used another organism, and not in the table's order.

Column: 1755-8794-6-50.nxml--ENSEMBL_GENE_ID
Caption: We combined the gene lists with differential histone modifications for each sample (Additional file **4**)  Expression profiles of liver-cancer associated genesPDGFAGRB2CTNNB1CDKN2AFGF9LAMA3RB1
Genes (65): ACACB, ACSL1, ACSS1, ADH7, AGXT, ALAS1, AMT, AOC3, APOA1, AQP7, BHMT, CBS, CCDC6, CCNA1, CCNE2, CDKN2A, CRKL, CTNNA1, CTNNB1, CYP4A11, CYP4A22, CYP51A1, DHCR24, E2F2, ECHS1, EGLN1, FADD, FGF11, FGF18, FGF9, FZD3, GCDH, GLYCTK, GRB2, HAGH, HDAC2, HIF1A, ITGAV, KIT, LAMA3, LDHD, LEF1, MAOB, MSMO1, PC, PDGFA, PDHB, PHGDH, PIAS1, PIK3R1, PTCH1, RALA, RARA, RB1, RXRA, SC5D, SHMT2, SLC27A2, SLC27A5, SMO, TRAF1, WNT1, WNT3, WNT5B, WNT9A

Column: 1755-8794-6-50.nxml--ENSEMBL_Gene_ID; 1755-8794-6-50.nxml--Gene_symbol
Caption: We combined the gene lists with differential histone modifications for each sample (Additional file **4**)  Expression profiles of liver-cancer associated genesPDGFAGRB2CTNNB1CDKN2AFGF9LAMA3RB1
Genes (7): CDKN2A, CTNNB1, FGF9, GRB2, LAMA3, PDGFA, RB1

Column: 1755-8794-6-50-S3.xlsx-K27ac_control-Closest_gene
Caption: regions, we first identified enriched regions using the MACS peak finder, which gave 10 **3**  Additional file 3Peak regions with the highest differences in histone modification levels between ASH and control  Click here for file
Genes (503): AADAT, ABCA3, ACKR3, ACOT1, ACTBL2, ACY3, ADAMTSL3, ADAR, ADGRB1, ADGRG1, ADGRG6, ADH7, ADIPOR2, ADNP2, ADRA1A, ADRA1B, AFF3, AGTR1, AKR7A3, AKR7L, ALAS1, ALDH6A1, ALG12, ALPI, AMDHD1, ANGPT2, ANKLE2, ANKRD10, ANKRD9, ANO1, AOPEP, AOX1, APBA1, APLP2, APOA4, APPBP2, ARSD, AS3MT, ASCL1, ASGR2, ASPNAT, ATOH8, ATP7B, ATXN2, AVPR1A, B3GALT6, B3GLCT, B3GNT8, B4GALNT4, BCAT2, BCL2, BLOC1S4, BMERB1, BMI1, BOK, BTBD19, BTBD3, BTBD6, C16orf78, C1orf174, C2CD2, C2orf72, C7, CACNA1D, CACYBP, CAMK1D, CAP2, CASQ1, CBS, CCS, CDA, CDC14B, CDC42BPB, CDO1, CDPF1, CDV3, CELF5, CENPV, CEP170B, CERK, CES4A, CFAP100, CHADL, CHCHD6, CHST13, CKM, CKS2, CLDN1, CLDN12, CLDN3, CLDN5, CLK3, CNDP1, COMMD10, COPRS, CP, CPED1, CPLX1, CPNE2, CPQ, CRYL1, CSMD1, CTSL, CUL4A, CX3CL1, CXCL2, CYP4A11, CYP4A22, CYP4F2, CYP4F3, CYP51A1, DCDC2C, DCP1B, DDTL, DDX3X, DDX5, DENND4A, DENND5B, DHCR7, DIP2A, DIP2C, DLGAP2, DOK7, DUSP16, DYNC1LI2, DYNLT2, EIPR1, ELOVL2, EMC1, EMID1, ENDOG, ENPP1, EPB41L4B, ERICH1, ESPL1, ESPNL, ETFBKMT, ETNK2, EVA1A, EXOC3L4, F10, F2, F5, FAHD2A, FAM167A, FAM240C, FBP2, FBXO44, FCMR, FETUB, FGFR3, FGFR4, FGFRL1, FNDC4, FNDC5, FOXA1, FOXA2, FOXK1, FRMD1, FXYD5, GABARAP, GADD45A, GADD45G, GAK, GALM, GALNT17, GAS1, GAS6, GCLM, GDA, GDPD4, GLIPR1L2, GLS2, GLT1D1, GNA12, GNAT1, GNB1, GPAT4, GPR65, GPR88, GPX2, GREB1L, GREM2, GRINA, GRPEL1, GRTP1, GSE1, GSX2, GZMB, HABP4, HGSNAT, HMGCS1, HNF4A, HSP90AB1, HSPA4, HSPB1, HSPD1, HSPE1, HSPH1, HTRA1, IBTK, ICAM3, IFITM2, IFITM3, IGFBP1, IGFBP5, IL1R2, INHBB, INPP1, INPP5B, INSC, INSRR, INSYN2A, IQSEC1, IRS2, IRX4, IZUMO1R, JPH3, JUND, KBTBD11, KBTBD3, KCNE1, KCNN2, KCNQ1, KCTD14, KDM6A, KLF13, KLHL2, KLHL32, KLRC4, KNDC1, LAMA4, LAMC1, LBP, LDHD, LGALSL, LGR4, LIPC, LOC124900467, LOC400499, LPIN1, LRATD1, LRRC3, LTB4R2, LURAP1L, MAFB, MAGI2, MAOB, MAP1LC3A, MAP3K20, MAP7, MAPRE2, MATK, MATN2, MBP, MCHR1, MCOLN1, MDM2, MET, METTL25, MFN2, MKI67, MLLT1, MLPH, MLXIPL, MMAB, MMEL1, MN1, MORF4L2, MPPED1, MPRIP, MRFAP1L2, MRGPRF, MRPL43, MRPS31, MRTFB, MRTO4, MSANTD1, MSH3, MSMO1, MTG2, MTM1, MUC2, MXI1, MYOC, MYOM2, MYT1, NADK, NAP1L4, NCOR2, NDUFC2, NEUROD6, NF1, NHLRC1, NINL, NIPSNAP1, NISCH, NKX6-2, NOTCH1, NPR2, NR2C2, NSD3, NT5E, NUDC, NXNL2, OCIAD1, OGA, ONECUT1, OPTC, OR4N2, OSBPL11, OTOS, PAQR9, PARD3, PARD6B, PARP16, PCCA, PCMTD2, PCP4, PCSK9, PCYT2, PDILT, PDP2, PDS5B, PHF20, PHYHD1, PIGV, PIGZ, PITPNB, PKN1, PLA2G12B, PLA2G6, PLEK2, PLSCR4, PMPCA, PMVK, PNPO, PODXL, POLB, POR, PPARA, PPP1R12C, PPP2R1B, PRKAR1B, PRLH, PROC, PROX1, PROZ, PSD4, PSMA1, PSMC2, PTGES3, PTGR3, PTOV1, PTPRF, PTPRJ, PTS, PUDP, QDPR, QKI, QPRT, QSOX2, RAD23B, RAI1, RANBP10, RANBP3, RASD1, RASGEF1C, RASL10A, RBBP8NL, RBCK1, RDH16, RETREG1, RGS11, RHOB, RIN3, RNF125, RNF187, RNF32, RPS5, RRAS2, RRP1, RTP5, SACK1D, SAFB, SC5D, SCARB2, SCGB1C1, SEC16B, SELENOO, SEPHS2, SERPINA6, SEZ6, SFXN5, SIK2, SLC12A7, SLC15A1, SLC19A1, SLC22A1, SLC23A2, SLC25A1, SLC25A18, SLC25A42, SLC27A5, SLC2A12, SLC35E1, SLC38A4, SLC5A3, SLC6A1, SLC6A12, SLC6A19, SLC7A10, SLC7A9, SLCO2B1, SLX9, SNORC, SNRPD3, SNX9, SOCS6, SORL1, SPART, SPTBN2, SPTBN4, SREBF2, SRRM3, SS18L1, SSTR1, ST3GAL4, STK38L, STMN4, STXBP2, SYNM, TARBP1, TAS1R3, TASOR2, TAT, TBC1D16, TBL1X, TCAF1, TCERG1L, TEAD1, TECTB, TENT4B, TGFB1I1, THAP4, THOP1, THSD4, TIMP3, TM4SF5, TMEM106A, TMEM171, TMEM176A, TMEM248, TMEM64, TMSB10, TMT1B, TNFAIP2, TNIP1, TNRC6B, TNS1, TPCN2, TPO, TPST1, TREH, TRPM1, TSKU, TSPAN10, TTC3, TTC34, TTPA, TXNRD2, UBN2, UBR3, UQCR11, VAMP3, VPS37A, VWCE, WDR4, WDR45B, WNT11, XPO1, XRCC5, ZBTB10, ZBTB12, ZC3H10, ZCCHC14, ZFP36, ZFP36L2, ZFX, ZMYND11, ZNF236, ZNF276, ZNF282, ZNF331, ZNF395, ZNF516, ZNF557, ZNF565, ZNF689, ZNF835, ZP3, ZSCAN22, ZSWIM7

Column: 1755-8794-6-50-S3.xlsx-K27ac_ASH-Closest_gene
Genes (695): AAAS, ABHD17B, ABHD2, ABI1, ACAA2, ACTR2, ACTR3, ADAM10, ADAR, AFF4, AFTPH, AKAP8, ALDH3A2, AMD1, AMZ2, ANKHD1, ANKMY1, ANKRD10, ANKRD17, ANO6, ANP32B, APAF1, APP, APPL2, ARCN1, ARF4, ARF6, ARFGEF1, ARHGEF12, ARID4A, ARID4B, ARIH1, ARL2, ARMH3, ARPC1B, ARPC3, ASPH, ASPSCR1, ATAD2, ATAD2B, ATE1, ATF5, ATG16L2, ATG4D, ATG9A, ATL3, ATOSA, ATP1A1, ATXN2L, ATXN7, AZIN1, B3GNT2, B3GNT5, BAG5, BAZ1A, BBC3, BCKDK, BCL2L13, BIRC6, BLM, BLTP3A, BLTP3B, BMPR2, BRD10, BRPF1, BTBD1, BTG1, BZW1, CAB39, CALM1, CAMK2D, CAMTA1, CAPN7, CASP3, CASP7, CAST, CAT, CATIP, CCDC122, CCDC127, CCDC57, CCDC6, CCDC93, CCNG2, CCNL1, CD47, CD58, CDC42, CDC42BPA, CDK13, CDK17, CDK19, CDK2AP2, CDKN2AIP, CDNF, CDR2L, CDS2, CEP57L1, CEP85L, CGGBP1, CHD1, CHD7, CHD9, CHIC2, CHKA, CHMP2B, CHST5, CITED2, CKAP2, CLASP1, CLASP2, CLCN7, CLIP1, CLK3, CMC2, CMPK1, CNOT11, COMMD5, COP1, CORO7-PAM16, COX4I1, CPD, CPSF7, CREBRF, CREBZF, CREM, CRKL, CSNK1D, CSRP1, CSTB, CTDNEP1, CTDSP2, CTF1, CTNNA1, CTNNB1, CUL1, CUL4A, CYP20A1, CYTH1, D2HGDH, DALRD3, DAZAP2, DDX21, DDX6, DENND1B, DENND2D, DENND6A, DGCR6, DIP2B, DNAJC1, DNAJC3, DORIP1, DPY19L3, DTX3L, DYNC1H1, DYNLRB1, DYNLT1, ECHDC3, EDEM1, EEF1A1, EFHB, EGLN1, EIF2S2, EIF3A, EIF3J, EIF4EBP2, ELAVL1, ELF2, ELL, ELMO1, ELOA, ENO1, ENTPD4, EPHA2, ERAP1, ERBIN, ERO1A, ETS2, EVI5, EXOSC4, EXTL3, FADD, FAIM, FAM117B, FAM13B, FAM177A1, FAM216A, FAM234A, FAM76A, FAM8A1, FANCF, FAT1, FBXL17, FBXO7, FBXW11, FBXW7, FLYWCH1, FNBP1, FNDC3B, FNTA, FOCAD, FOXJ3, FOXN2, FRYL, FTH1, FUBP3, FUS, FUT4, FUT8, FYTTD1, GABPB1, GADD45A, GAK, GANC, GATAD1, GCNT4, GDI2, GIT2, GLCE, GLG1, GLRX3, GLS, GLTPD2, GLYR1, GMIP, GOLGA1, GORASP2, GPR107, GRPEL1, GYG1, HDIP1, HEBP1, HECTD1, HERC3, HERPUD1, HIF1A, HIPK3, HMOX2, HNRNPD, HNRNPDL, HNRNPF, HNRNPH1, HNRNPLL, HNRNPR, HNRNPU, HOMER1, HOOK3, HP1BP3, HPS6, IDE, IDH2, IFIT5, IFNAR2, IL15RA, IL4R, ING2, ING5, INO80D, ITGAV, ITGB1, ITM2B, ITPR2, ITSN2, JAG1, JAK2, KCTD11, KCTD5, KDELR2, KDM3B, KDM4C, KDSR, KHDRBS1, KIAA0232, KIAA0319L, KIAA1328, KIF5B, KLC1, KLF10, KLF13, KLHDC4, KLHL24, KMT2D, KRCC1, LANCL2, LATS2, LBR, LCORL, LDHA, LEMD2, LEPROTL1, LGALS3, LIPA, LIPT2, LITAF, LONP1, LRP3, LRRC37A3, LRRC8B, LRTM2, LTO1, LUC7L2, MAN1A1, MAN2A1, MAP3K1, MAP3K2, MAP3K8, MAP4K5, MAP7D1, MAPK14, MARCHF7, MARK3, MAT2A, MAVS, MBNL1, MBP, MDFIC, MEFV, METTL9, MEX3C, MGAT2, MGAT5, MIA2, MIB1, MICA, MIF4GD, MKRN1, MORF4L1, MPC1, MPPE1, MPZL1, MRPL40, MSANTD2, MTG2, MTHFD2, MTIF3, MTMR3, MYL11, MYL12B, MYLIP, N4BP2, NAB1, NAP1L1, NAPB, NBPF1, NCKAP1, NCOA3, NCOA7, NCOR1, NDRG1, NELFA, NEMP2, NFIL3, NFKB2, NIPAL2, NME6, NMI, NMRK1, NOTCH2, NRBP1, NSD3, NSMAF, NT5C, NUCLEOLIN, OSTF1, OXLD1, OXR1, OXSR1, P4HA1, PAFAH1B1, PAIP1, PAK2, PAN3, PARP8, PCBD2, PCF11, PCGF3, PCIF1, PCMTD1, PCNX1, PDCL, PDIA6, PDK1, PDLIM5, PDXDC1, PELI1, PGM3, PHACTR4, PHF3, PHIP, PHYKPL, PIGG, PIGV, PIK3C2B, PIK3R1, PIP4K2A, PITPNC1, PITPNM1, PKN2, PKP4, PLEKHN1, PNPLA6, PNRC1, PNRC2, POC1B, POLR2L, POM121, POU6F1, PPA2, PPFIA1, PPIA, PPIL4, PPM1B, PPP2R5A, PPP2R5C, PPP4C, PPP4R2, PPP4R3A, PRMT2IP, PRNP, PTBP3, PTGES2, PTK2, PTPN11, PTPN12, PTPN2, PTPRM, PWWP2A, QKI, QRICH1, RAB1A, RAB2A, RAB6A, RAB7A, RABAC1, RABEP2, RABGAP1L, RAD23B, RAI1, RALA, RALGPS2, RALY, RAP2B, RASA2, RASSF1, RB1, RBBP6, RBM33, RC3H1, RCE1, RCN1, RCOR1, REEP5, RELT, REV3L, RGMB, RGPD8, RIPK1, RMND5A, RNASEH2B, RNASET2, RNF10, RNF138, RNF146, RNF168, RNF19A, RNF4, RO60, ROCK1, ROCK2, RPN1, RPS27L, RPS5, RPS6KB1, RPS8, RREB1, RSBN1, RSBN1L, RTN3, RTN4, RUSF1, SAMD8, SANBR, SBF2, SBNO1, SBNO2, SCAF11, SCAF8, SCAMP1, SCAND1, SCAPER, SCO1, SDHAF2, SEC11A, SEC61A1, SENP5, SEPTIN7, SERP1, SERTAD1, SERTAD2, SESN2, SETD2, SFPQ, SFXN3, SFXN5, SH3GLB1, SIAH1, SKIL, SKP1, SLAIN2, SLC20A1, SLC30A1, SLC35C1, SLC36A4, SLC38A10, SLC39A10, SMAD1, SMAP2, SMARCA2, SMARCC1, SMARCE1, SMG1, SMIM15, SNAPC3, SNRPA1, SNX15, SNX18, SNX3, SP2, SPAG6, SPATS2, SPG11, SPG7, SPPL2A, SPTAN1, SRL, SRRM2, SRSF4, SSBP2, SSR1, STARD7, STIM1, STK17A, STK24, STK35, STT3B, SUB1, SUCLG2, SURF4, SUV39H2, SYNJ1, TAF5, TALDO1, TAP1, TBC1D5, TBC1D9, TBL3, TCAIM, TCF12, TCP11L1, TDG, TECPR1, TERF2IP, TES, TFRC, TGFBR2, TIFA, TIPARP, TK2, TLE1, TLNRD1, TMED8, TMEM127, TMEM131, TMEM165, TMEM170A, TMEM181, TMEM87B, TMEM9B, TMOD3, TMSB10, TNFAIP3, TNFRSF12A, TNKS2, TNPO1, TOP1, TOR3A, TPCN1, TPGS1, TPK1, TRAF1, TRAM1, TRAPPC12, TRIM24, TRIM39, TRIM44, TRIM52, TRPT1, TSC22D2, TSPO, TUBGCP3, TWF1, U2AF2, UBA2, UBAC2, UBASH3B, UBE2B, UBE2D2, UBE2G1, UBE2J1, UBE2N, UBE2R2, UBE2S, UBE3A, UBQLN1, UBQLN4, UBR5, UBTD1, UBXN4, UCK2, UIMC1, UNC50, UPF3A, UQCC3, UQCRFS1, USP24, USP33, USP36, USP4, USP47, USP6NL, UTRN, UVRAG, VAPA, VAPB, VCP, VDAC2, VEZF1, VGLL4, VIM, VOPP1, VPS26A, VRK2, WAC, WASHC2C, WASHC4, WBP4, WDR41, WDR45B, WNK1, WRNIP1, WTAP, WWC2, XBP1, XRN2, YBX3, YEATS2, YPEL2, YTHDF3, YWHAB, YWHAZ, YY1, ZBTB1, ZBTB21, ZBTB38, ZBTB42, ZC3H4, ZDHHC14, ZFAND5, ZFC3H1, ZFP30, ZFP36, ZFP64, ZFY, ZFYVE9, ZMAT3, ZMYM2, ZMYM5, ZNF143, ZNF217, ZNF263, ZNF281, ZNF394, ZNF425, ZNF44, ZNF443, ZNF558, ZNF623, ZNF652, ZNF655, ZNF672, ZNF799, ZNF800, ZNF821, ZNF852, ZYX

Column: 1755-8794-6-50-S3.xlsx-K4me1_control-Closest_gene
Genes (557): ABCA1, ABHD1, ABLIM3, ACAA2, ACACB, ACKR3, ACLY, ACSF2, ACSF3, ACSS1, ACTBL2, ACTL8, ACTRT2, ADAMTS10, ADAMTS17, ADGRB1, ADGRG1, ADPRHL1, ADPRS, AFF3, AGXT, AK2, AKAP8, ALG12, ALPI, ALPK2, ALS2CL, AMBP, ANKRD10, ANKRD29, ANPEP, AP1M1, APOL1, ARHGEF16, ARHGEF7, ARID1B, ARL4C, ARRB1, ARRDC4, ARSA, ASPSCR1, ATG101, ATG4D, ATP13A1, AXIN1, B3GALT6, B3GNT8, BBC3, BCL2, BICD1, BLOC1S4, BMF, BRF1, BTBD6, BUD13, C11orf21, C16orf78, C19orf44, C2CD2, C3, CAPN15, CAPN2, CARS2, CASQ1, CBL, CBS, CCN2, CCNK, CCNP, CD82, CDADC1, CDC16, CDK16, CDK4, CEBPG, CELF5, CEP170B, CEP43, CES4A, CFAP184, CFAP263, CFAP43, CGREF1, CHADL, CHCHD5, CHD1L, CHD9, CHRNE, CHST13, CIC, CIPC, CKM, CLCNKA, CLDN5, CLN8, CLSTN3, CLTCL1, CLYBL, CMTM7, CNBP, CNIH2, CPE, CPED1, CPLX1, CPN2, CPNE7, CPXM1, CRTC3, CSF1R, CSF3, CSMD1, CTSL, CUEDC2, CYBC1, CYP4F2, CYP4F22, CYP4F3, CYTH4, DACT2, DAP, DCBLD1, DCUN1D2, DCXR, DDC, DENND1C, DGKZ, DHRS12, DHRS3, DHRS7B, DIP2A, DISP2, DLGAP2, DLGAP3, DLL4, DOCK3, DRC7, DUS3L, DYNC1LI2, DYNLT2, E2F6, EBF3, EFNA2, EIF1, EIPR1, ELF3, EMILIN3, EML6, EMP3, ENPP6, EPAS1, EPS8L2, ERBB2, ERICH1, ERN1, ESPNL, ESYT1, ETNPPL, EXOSC2, EYA3, F10, FADD, FAF1, FAM107A, FAM124B, FAM163B, FAM219A, FAM222A, FAM53B, FAM78A, FBP2, FBXL14, FBXO30, FBXO48, FCMR, FGFR3, FGFR4, FGFRL1, FHL2, FLCN, FLII, FOXK1, FPGS, FRMD1, FTCD, FZD10, GADD45G, GALK1, GALNT15, GALNT17, GALNT18, GAPT, GAS1, GDPD4, GET1, GLIS3, GLRX, GLYATL1, GMEB2, GNA12, GPER1, GPR137B, GPR27, GPR39, GPRASP3, GPRC5B, GPSM3, GPT2, GRAMD4, GRTP1, GSDMD, GSE1, GTF2E1, GTF2IRD1, GTF3A, GTPBP3, GUCA2A, GUCY1A2, GXYLT2, HASPIN, HDAC7, HERPUD2, HMCN2, HNF4A, HOOK2, HPCAL1, HS6ST1, HSD3B7, HSPA2, HTRA3, ICAM3, ICE2, IFNLR1, IL17D, IL21R, INHBA, INHBB, INPP5A, INSYN2A, IRF6, IRS1, IRX1, IRX4, ISYNA1, ITGB7, IZUMO1R, JPH3, KBTBD11, KBTBD6, KCNQ1, KCTD6, KDM4B, KDM6A, KDM8, KEAP1, KIAA1671, KIF20B, KLKB1, KMT5A, KNDC1, KRTAP10-4, L3HYPDH, LAMA5, LAMB3, LDHD, LDLR, LDLRAD4, LGI3, LIMA1, LMBRD2, LOC124900286, LOC124900467, LOC400499, LPCAT1, LPCAT3, LRFN4, LRP5, LRRC3, LRRC3C, LRRC4, LSM7, LSR, LTBP3, MAB21L2, MAFF, MAP2K7, MAPKAPK3, MAPT, MARCHF3, MATK, MBOAT1, MBP, MCF2L, MED13L, MEF2D, METRN, MGAT5B, MMEL1, MPC1, MRGBP, MSANTD1, MSH3, MT1E, MTMR12, MTMR14, MTNR1B, MTURN, MUC2, MYEOV, MYMK, MYOC, MYOM2, NAGK, NAP1L4, NAXD, NDEL1, NDRG4, NDUFB9, NDUFS7, NECTIN1, NEIL2, NEK4, NF1, NFIC, NFIX, NFKB2, NHEJ1, NHSL3, NINJ1, NINL, NISCH, NKX6-2, NME1-NME2, NOD2, NOL3, NOTCH1, NPM2, NR2C2, OGA, OR4D9, OSBPL2, OTOF, OTUB2, PAK4, PANK3, PAQR9, PARD6G, PCED1B, PEBP4, PELI3, PER2, PEX10, PFAS, PGAM2, PIGV, PIK3C2B, PIK3R1, PIP4P2, PITPNM2, PKM, PKMYT1, PLBD2, PLCD1, PLIN1, PLPPR2, PODXL, PODXL2, POLB, POLR3H, PPIF, PPP3CA, PPP6R2, PPRC1, PRCP, PREX1, PRKAR1B, PRXL2B, PSD4, PSMD14, PTCH1, PTDSS1, PTGR3, PTH1R, PTMA, PTPN1, PTPRF, PTPRS, PTPRU, PUS1, QTGAL, RAB40B, RAB40C, RANBP3, RAP1GAP, RAP2B, RASA3, RASD1, RASGEF1C, RELT, RHOD, RNF26, RNF34, ROPN1B, RPL37A, RPS5, RPS6KA5, RRP1, RTL8A, RTN4R, RTP5, RXRA, S100A6, SACK1H, SAFB, SAP25, SATB2, SAXO5, SBK2, SCAPER, SCUBE3, SEC14L5, SELPLG, SEMA4A, SERF2, SERPINA4, SERPINA6, SFT2D3, SH3TC1, SHH, SHISA7, SLC10A1, SLC17A9, SLC19A1, SLC22A10, SLC38A10, SLC3A2, SLC45A1, SLC45A4, SLC5A9, SLC6A3, SLC7A10, SLC7A6, SMAD6, SMARCB1, SMARCD2, SNED1, SNX27, SNX9, SORCS2, SOX1, SOX4, SPRING1, SPRY2, SPRYD4, SPTBN2, SPTBN4, SRGAP3, SSTR1, ST3GAL4, ST6GALNAC2, STK32C, STOML2, STXBP1, STXBP2, SULT1A2, SUMO2, SUMO3, SUSD6, SYK, SYT15, TAC4, TARBP1, TAS1R3, TBC1D16, TBCB, TBCEL, TBL1X, TCIM, TCTA, TEDC1, TG, TGFBI, TGFBRAP1, THOP1, TIE1, TIMM10B, TK1, TLR5, TMEM106A, TMEM120A, TMEM154, TMEM273, TMPPE, TNFSF8, TNIP1, TNIP2, TNP1, TNS3, TOB1, TOM1, TOP1MT, TPI1, TPPP, TPSD1, TRAF2, TRAP1, TREH, TRIM14, TRIM65, TRMU, TRPM4, TSPOAP1, TSR3, TTC3, TTC34, TTC39A, TTYH1, TUT1, UACA, UBE2D4, UBLCP1, UCK1, UCK2, ULK3, UTF1, VAMP3, VIPR2, VPS33B, VPS8, WDR45B, WDR83OS, WWOX, XPO6, XPO7, YTHDC2, ZBTB42, ZBTB46, ZCCHC14, ZDHHC18, ZFP30, ZFP36L2, ZMIZ2, ZMYND11, ZNF142, ZNF276, ZNF331, ZNF383, ZNF385C, ZNF428, ZNF516, ZNF583, ZNF605, ZNF689, ZNF697, ZNF71, ZNF835, ZNRF2, ZSWIM9

Column: 1755-8794-6-50-S3.xlsx-K4me1_ASH-Closest_gene
Genes (640): AARD, ABCG2, ABLIM2, ABTB2, ABTB3, ACE, ACTG1, ADAMTS16, ADAMTS5, ADAMTS7, ADAMTS8, ADCY5, ADD2, ADGRB1, ADGRL1, ADISSP, ADORA2B, AFAP1L2, AHRR, AK5, AKAP12, AKR1B1, ALDH1A2, ALK, ALPP, ALX3, AMN, AMPD3, AMZ1, ANKDD1A, ANKLE1, ANKRD33, ANKRD34B, APLP1, ARHGAP20, ARHGAP25, ARVCF, ASAP2, ASCL1, ATG5, ATP12A, ATP6V1F, B3GAT2, B3GNT6, B4GALNT1, BAHD1, BATF3, BBC3, BEGAIN, BEND4, BHLHE22, BMP6, BMP8A, BMS1, BOC, BOLL, BTNL9, C1QL3, C1QTNF9B, CA7, CACNA1G, CACNB2, CACNB4, CALCOCO1, CALY, CAMK2N2, CAMK4, CAND2, CASR, CATSPERZ, CAVIN3, CBARP, CBX2, CBX8, CCDC110, CCDC158, CCDC180, CCDC184, CCDC85A, CCNA1, CCNI2, CDH22, CDH23, CDH24, CDKL1, CDKN1C, CDS1, CDX2, CELF4, CEMIP, CFAP276, CFAP77, CFAP92, CGB7, CHL1, CHRM3, CHRNB4, CHRND, CHST1, CHST11, CHST8, CHSY3, CIBAR1, CILP2, CLIC6, CLIP2, CLSTN2, CNNM1, CNR1, COCH, COL13A1, COL16A1, COL4A3, COL4A4, COL9A2, COLGALT1, COLGALT2, CORO7-PAM16, CPEB1, CPNE8, CPNE9, CRABP2, CRACDL, CREB5, CRHBP, CRHR1, CRTAC1, CRYGN, CTBP2, CTHRC1, CTSV, CWF19L1, CYB561, CYP1A1, CYP24A1, DCLK2, DCSTAMP, DDN, DEFB134, DGKG, DGKZ, DIPK1C, DISP3, DLGAP4, DLK2, DLL1, DLX3, DMBX1, DNA2, DNAL1, DNER, DPH1, DPYSL5, DRAXIN, DRC5, DSCAML1, DUSP28, E2F2, E2F8, EBF1, EDAR, EFNB3, EGFLAM, EGR2, EGR4, ELFN2, ELOVL3, ELOVL4, ELOVL7, EML6, EN2, ENOX1, EPB41L3, EPHB3, EPHX3, ERG, ERICH1, ESAM, ESYT3, ETNK2, FADS1, FAM162B, FAM163A, FAM167A, FAM181B, FAM43A, FBN1, FBN2, FBRSL1, FERMT1, FGF11, FGF18, FGF9, FHDC1, FHOD3, FLT1, FOXB1, FOXC1, FOXD4, FOXD4L1, FOXE1, FOXF2, FOXH1, FOXL2, FOXO6, FOXQ1, FRMD4B, FSTL4, FUT1, GABBR1, GADD45B, GALNT14, GATM, GBX1, GBX2, GFPT2, GGTA1, GIGYF1, GIPC2, GJA3, GJB3, GJB6, GJC1, GLB1L3, GLIPR2, GLIS1, GLP1R, GNAL, GP5, GP9, GPM6B, GPR132, GPR135, GPR25, GPR63, GPSM1, GREB1L, GREM1, GRIN1, GRIN2D, GRIN3A, GRM8, GSC, GSX1, GSX2, GUCY2D, H3-3A, HAP1, HAPLN3, HAS2, HAS3, HCN4, HCRTR1, HDGFL2, HES2, HEXIM1, HK2, HMX2, HOXA9, HOXD1, HOXD9, HPCAL4, HR, HS3ST3A1, HSPA12A, HTR1B, HUNK, IFT140, IGF2BP3, IL20RA, INSM2, INSYN2A, INTS15, INTU, IRF2BP1, IRF4, IRX2, ISL2, ISM2, ITGA11, ITM2C, JAKMIP1, JAM2, KAZALD1, KCNA2, KCNA3, KCNC4, KCNG2, KCNG3, KCNH3, KCNJ12, KCNJ5, KCNK12, KCNK13, KCNK4, KCNMA1, KCTD15, KCTD8, KDM2B, KIAA1614, KISS1R, KIT, KLC3, KLF1, KLRG2, LAMA1, LAMA3, LARGE2, LEF1, LFNG, LGR5, LHB, LHX2, LHX4, LHX5, LKAAEAR1, LMNB2, LMO1, LMX1B, LOC441239, LORICRIN, LOX, LPAR1, LPL, LRFN1, LRP2, LRP4, LRP8, LRRC26, LYPD1, MAFA, MAP6D1, MAPK4, MARK1, MAST3, MATN2, MCC, MCF2L, MCF2L2, MCOLN2, MCTP1, MDGA1, MED12L, MEGF11, MERTK, MESP1, MFSD2B, MIB2, MIF4GD, MINAR1, MMP25, MNX1, MRC2, MRFAP1L2, MSX1, MT3, MTCL3, MYB, MYO5A, MYOCD, NCAM1, NDNF, NDRG4, NETO2, NEURL1, NEUROG2, NGFR, NHLH2, NID1, NID2, NIM1K, NIPA1, NIPAL4, NKD1, NKD2, NKX2-2, NMUR1, NOG, NOL4, NOTUM, NPM3, NPPC, NPR1, NR2E1, NR4A3, NRARP, NRCAM, NRG2, NRGN, NRIP3, NRP2, NSG1, NT5C, NTN1, NTN3, NTRK2, NXN, NXPH3, OCA2, OCLN, OLIG1, OLIG2, OSBPL10, OSR2, OSTM1, OTX1, OVOL2, OXT, OXTR, P2RY1, P3H2, P3H3, P3H4, P4HA2, PAX2, PCOLCE, PCOLCE2, PCSK5, PDE3A, PDE4A, PDE4DIP, PDE8B, PDGFA, PDX1, PEBP4, PFN2, PGPEP1L, PHLDA3, PIDD1, PITPNM3, PITX3, PKMYT1, PKNOX2, PLCB2, PLCB4, PLEKHD1, PLPP2, PLPPR3, PODXL, POLL, POPDC1, POU3F1, POU3F3, PPM1E, PPP1R14C, PPP1R16B, PPP2R5C, PRCD, PRDM12, PRDM13, PRODH, PROM1, PRR18, PRR5L, PRRX2, PRTG, PSAT1, PSD2, PTCH1, PYDC1, RABAC1, RAC3, RAMP2, RAPGEFL1, RASD2, RASL11B, RASL12, RASSF2, RAX, RECQL4, REX1BD, RFX8, RGMA, RGMB, RGS10, RHBDL3, RIMS2, RIN3, RIPOR1, RIPPLY3, RNF150, RNF220, ROBO3, RPS6KA2, RRM2, RTN1, RTN2, RUFY4, S1PR5, SACK1D, SACK1H, SAMD5, SARM1, SCD5, SCGB3A1, SCN4B, SCN5A, SCUBE3, SDF2L1, SELENOV, SEMA5B, SEMA7A, SFSWAP, SH2B2, SH2D5, SH3GL2, SHCBP1, SHD, SHISA2, SHISA3, SIX1, SIX2, SIX6, SLC12A9, SLC16A14, SLC1A2, SLC22A17, SLC24A4, SLC25A4, SLC26A4, SLC29A2, SLC2A6, SLC35D3, SLC35F1, SLC43A2, SLC45A1, SLC47A1, SLC4A11, SLC52A3, SLC6A4, SLC9A2, SLCO2B1, SLCO4A1, SLITRK5, SMC1B, SMIM12, SMIM43, SMO, SMPD3, SNPH, SORCS1, SOWAHA, SOX21, SOX8, SP8, SPAG6, SPAM1, SPECC1, SPTSSB, SQSTM1, ST6GAL2, ST6GALNAC2, ST8SIA5, STAC, STK32B, STK32C, STMN1, STRIP2, STUM, STX1A, SV2B, SYPL2, SYS1, SYT9, TAB1, TBC1D30, TBX21, TCF7, TENM3, TESC, TET1, TFAP2A, TFCP2L1, TIAM1, TLCD5, TLL2, TLR3, TLX1, TLX2, TLX3, TMEFF2, TMEM132A, TMEM145, TMEM174, TMEM18, TMEM200A, TMEM256, TMEM59L, TMEM80, TMOD1, TMTC1, TNFRSF25, TPBG, TRH, TRHDE, TRIM67, TRIM7, TRIM71, TRIM9, TSPAN18, TSPAN9, TTC9, TTLL9, TUB, UCHL1, UNC5B, UNC5D, UPK3A, URI1, USP15, USP38, VAMP3, VANGL2, VASH1, VAT1L, VAV2, VAX1, VAX2, VENTX, VGF, VIPR1, VIPR2, VLDLR, VSX2, VWCE, WDR11, WDR45B, WDR86, WIF1, WNT1, WNT10A, WNT3, WNT5B, WNT9A, XIRP2, ZDHHC22, ZIC5, ZNF292, ZNF521, ZNF92

Column: 1755-8794-6-50-S3.xlsx-K4me3_control-Closest_gene
Genes (616): ABCF3, ACACB, ACOT1, ACSL1, ADARB1, ADGRA3, ADNP2, ADRB2, AFDN, AGAP1, AGAP2, AGFG2, AGO2, AGPAT3, AGT, AKAP8L, AKR7A3, AKR7L, ALAS1, ALDH1L1, ALDH6A1, ALKBH7, ALPL, AMBP, AMER1, AMT, AOC3, AP2S1, APOA1, APOA2, AQP7, ARAF, ARHGDIA, ARK2C, ARL10, ARSD, ARVCF, AS3MT, ASB1, ASB13, ASGR2, ASPG, ASXL3, ATMIN, ATP13A1, ATP5ME, AVPI1, AVPR1A, AZGP1, BAHD1, BAIAP2, BCAT2, BCR, BEND7, BEX3, BHLHE41, BHMT, BLM, BLOC1S2, BLOC1S4, BMI1, BRWD1, BTBD3, C11orf24, C18orf32, C1GALT1C1, C2orf42, C2orf72, C8B, CA5B, CACYBP, CAMK2B, CANT1, CAPN15, CARS2, CCDC66, CCDC71, CDC42BPB, CDK14, CDK16, CDK5R1, CDK9, CDO1, CDV3, CDYL, CDYL2, CELF5, CELSR1, CERS4, CERT1, CFAP74, CHCHD5, CHD7, CHFR, CHSY1, CHTOP, CHURC1-FNTB, CLDN1, CLDN3, CLN8, CLPTM1L, CLUH, CNNM3, CNTFR, COBL, COMMD10, CSF1, CSMD1, CSNK2A2, CX3CL1, CXXC1, CXorf38, CYB5A, CYCS, CYP39A1, CYP4A11, CYP4F11, CYP4F3, CZIB, DBP, DCAF13, DCTD, DCTN6, DCXR, DDX3X, DDX5, DENND1A, DEPTOR, DGAT1, DGAT2, DGCR2, DHCR24, DHCR7, DHRS1, DHRS4L2, DLGAP2, DMAC1, DMGDH, DMWD, DNAAF5, DNMT3A, DPP9, DPYSL4, DUS3L, DUSP1, DVL1, E2F6, ECH1, ECHS1, EEPD1, EIF1AX, EIF2S3, EIF3B, EIF4G1, EIPR1, ELL2, ELP3, EOLA1, EPB41L2, EPB41L4B, EPM2AIP1, EPS8L2, ERF, ERG28, ESCO1, ESRP2, ETNK2, EXOC3L4, EXOSC2, F12, F2, FAH, FAM120B, FAM156B, FAM20C, FBP2, FBXL5, FBXO34, FCMR, FERMT2, FETUB, FGFR3, FKBP8, FLVCR2, FN3K, FNIP2, FOSB, FOXA1, FOXK1, FOXK2, FOXP4, FTHL17, FTL, G3BP1, GAS1, GATM, GCDH, GCLC, GCLM, GCOM1, GDA, GDF11, GGH, GHITM, GLS2, GLYCTK, GMNN, GMPPA, GNA11, GNA12, GNAQ, GNAS, GNB1, GOLT1A, GPD1, GPR62, GPR88, GPRIN2, GPS1, GRB10, GTPBP1, GYG2, GYPC, HABP4, HAGH, HEATR6, HGFAC, HIVEP1, HLA-C, HNF4A, HOMER2, HSF2, HSPA5, HYAL3, ICMT, IFITM2, IFITM3, IGFBP1, IGFBP2, IGFBP4, IL6R, INHBE, INPP1, INSIG1, INSYN2A, INTS10, INTS6, ISOC1, IZUMO1R, KANK4, KBTBD11, KCMF1, KCNE1, KCNG3, KCNIP2, KCNK1, KCNK5, KCNN2, KCTD14, KCTD2, KCTD21, KDM5C, KDM6A, KIF1B, KLF15, KLHL2, KLHL32, KLHL9, KLRC4, KNG1, KSR2, L3MBTL1, LAS1L, LDHA, LDHD, LEAP2, LIN7C, LONRF3, LRATD1, LRP3, LRP5, LRRC75B, LSM4, LTB4R2, LTBP2, LYSMD2, MACROD2, MAF, MAFK, MAOA, MAOB, MAP2K2, MAPK6, MAPK9, MAPKAPK2, MAPRE2, MAPT, MASP2, MCM8, MED12, MED14, MFHAS1, MGAT4B, MIMS2, MKI67, MLLT10, MLX, MLXIPL, MMEL1, MOAP1, MPDU1, MPRIP, MRGBP, MRPS30, MRPS33, MSANTD1, MSRA, MT1E, MT2A, MVD, MXI1, MYO18A, MYOZ3, MZF1, NAA10, NAGS, NANS, NAPRT, NBAS, NCALD, NCKIPSD, NCOA1, NCOA6, NEK6, NELFA, NEU4, NEUROD6, NFIB, NFIC, NFIX, NFKBIA, NFYB, NHEJ1, NIPAL1, NKAIN2, NKAP, NOTCH1, NPM2, NR0B2, NR1I2, NUDT16, OAF, OGDHL, OGFOD3, OGFR, OGT, OMA1, OPHN1, OTUD1, OTUD4, PACSIN3, PAN2, PAPOLG, PARD3, PARVA, PBDC1, PC, PCBD1, PCDHA2, PCSK6, PCSK9, PCYOX1, PCYT2, PDE4DIP, PDHB, PDZRN3, PER1, PER2, PFN2, PHF20, PHF8, PHGDH, PHLDB3, PHYHD1, PIN4, PINK1, PITHD1, PKN1, PKNOX1, PLA2G1B, PLA2G6, PLD2, PLEK2, PNPLA2, PNPLA4, POGZ, POLR2C, PON1, PPCS, PPP1R1A, PPP1R3B, PPP1R3F, PPP2R5C, PPP4R1, PQBP1, PRDX2, PRKAR1B, PSMA7, PSMD5, PTBP1, PTGDR2, PTGER3, PTMS, PTOV1, PTP4A2, PTPN3, PTPRJ, PUDP, PURB, PWP1, PXK, QKI, R3HDM2, RAB18, RAB33B, RAB4A, RAD23A, RAI1, RAP1B, RASSF8, RBM3, RBMX2, RBP4, RBSN, RCAN1, RCC2, REV1, REXO1, RGS11, RGS12, RGS3, RHOB, RHPN2, RNF187, RNF32, RNPEPL1, RPL5, RPL7L1, RPS3A, RPS4X, RRBP1, RTL8A, RYR2, SELENON, SELENOO, SEMA4G, SEPHS2, SERPINA10, SERPINC1, SERPINF1, SERTAD2, SETD1A, SETD5, SF1, SFT2D3, SH3BGRL3, SH3BP5L, SHF, SHMT2, SIGIRR, SIRT5, SLC10A1, SLC17A9, SLC19A1, SLC25A13, SLC25A18, SLC25A32, SLC25A34, SLC27A2, SLC2A9, SLC30A10, SLC33A2, SLC35E1, SLC45A3, SLC46A1, SLC6A1, SLC6A12, SLCO1B1, SLCO2A1, SLF2, SMC1A, SMS, SNAPC2, SNCAIP, SNED1, SNORC, SNUPN, SNX12, SNX32, SOD1, SPATS2, SPATS2L, SPHK2, SPIN1, SPIN2B, SPIN3, SRPRA, SRRM3, SSBP4, SSH1, SSR2, ST3GAL4, STAT1, SULT2A1, SUOX, SUSD6, SUV39H1, SYAP1, SYT12, TAC4, TACC2, TAMM41, TBL1X, TBL1XR1, TCAF1, TCEAL4, TEF, TENT4A, TFDP1, TFG, TGFBRAP1, THG1L, THRSP, THSD4, TIMP3, TIPE1, TMED1, TMEM106A, TMEM140, TMEM164, TMEM248, TMEM59, TMLHE, TMT1B, TNFRSF21, TNRC6B, TNS1, TOR1A, TP53INP1, TPO, TPPP, TPRN, TPSD1, TRADD, TRAF3, TRAPPC2, TRIM25, TRIM36, TRMT2A, TSC22D3, TSFM, TSPYL2, TTC3, TTPA, TXLNG, UACA, UBE2E1, UBE2M, UCK1, UROC1, USP12, USP19, USP25, USP31, USP42, USP9X, UXT, VBP1, VDR, VKORC1, VPS35L, VTN, WDFY2, WDR13, WDR45B, WWP1, YAF2, YRDC, ZCCHC12, ZDHHC15, ZDHHC8, ZFX, ZNF155, ZNF180, ZNF221, ZNF236, ZNF274, ZNF275, ZNF322, ZNF331, ZNF395, ZNF415, ZNF444, ZNF540, ZNF546, ZNF557, ZNF565, ZNF566, ZNF567, ZNF586, ZNF710, ZNF787, ZNF790, ZNF835, ZRSR2, ZSCAN22
